Paper: PMC10559837
Source: Rummagene, which extracts columns of genes from supplementary tables. Genes are given as human symbols even where the study used another organism, and not in the table's order.

Column: vdad104.nxml--Symbol
Caption: retain tumorigenic functionality and are included within the hallmarks of the GBM genetic signature (**Table 1**)  Distinct Differentially Enriched Genes in Serum from GBM Patients Compared with Healthy ControlsPBGNLTFPLK4S100A12S100A8CXCR2IKBIPSLC16A3S100A11CDK2CXCR1TSPOLYZPYGLFGL2NEDD9MYD88CEBPDRPS27SRGNCTSSNMINCF2ANXA1LYN
Genes (25): ANXA1 BGN CDK2 CEBPD CTSS CXCR1 CXCR2 FGL2 IKBIP LTF LYN LYZ MYD88 NCF2 NEDD9 NMI PLK4 PYGL RPS27 S100A11 S100A12 S100A8 SLC16A3 SRGN TSPO
